Paper: PMC4581206
Source: Rummagene, which extracts columns of genes from supplementary tables. Genes are given as human symbols even where the study used another organism, and not in the table's order.

Column: ijms-16-17514.nxml--Drug
Caption: with other diseases. We discussed information about old and new drugs used in MM (**Table 2**)  Germline genetic variations and efficacy/safety of old and new drugs used in the treatment of PCL and MMMelphalanXRCC3ALDH2rs4646777GSTT2BRCA1rs4986850CYP1A1RAD51PARP4CDKN1AXRCC1SLC7A5IL-1βVincristiners2242578DPYDABCC1GSTP1TYMS or ENOSF1rs699517Dexamethasoners1045642BortezomibTRAF3NFKB2PSDMRP1 or ABCC1CASP9rs2020903rs4646034ALOX12rs434473IGF1RERCC4rs1799801ERCC3PPARDCTLA4CTSSPSMB1TCF4DYNC1I1ThalidomideICAM1SERPINB2SLC12A6ERCC1 or CD3EAPERCC5XRCC5GSTT1TNF-alphaCYP2C19Lenalidomide
Genes (35): ABCC1 ALDH2 ALOX12 BRCA1 CASP9 CDKN1A CTLA4 CTSS CYP1A1 CYP2C19 DPYD DYNC1I1 ERCC3 ERCC4 ERCC5 GSTP1 GSTT1 GSTT2 ICAM1 IGF1R NFKB2 PARP4 PPARD PSD PSMB1 RAD51 SERPINB2 SLC12A6 SLC7A5 TCF4 TNF TRAF3 XRCC1 XRCC3 XRCC5
